Paper: PMC7950113 (part 4 of 9)
Source: Rummagene, which extracts columns of genes from supplementary tables. Genes are given as human symbols even where the study used another organism, and not in the table's order.

Column: mmc4.xlsx-7-WT_-_Summary-Unnamed_20
Caption: Supplemental Table S3
Genes (717): ACACA, ACBD3, ACLY, ACTB, ACTBL2, ACTN1, ACTN4, ACTR1A, ACTR2, ACTR3, AGRN, AHSG, ALB, ALDOA, ANK3, ANKLE2, ANLN, ANXA1, ANXA11, ANXA2, ANXA3, ANXA6, AP1B1, AP1G1, AP1M1, AP1S2, AP2M1, AP3B1, AP3B2, AP3D1, APEX1, API5, APPL1, APRT, ARCN1, ARF3, ARFGAP3, ARG1, ARHGAP21, ARHGDIA, ARHGEF2, ARIH1, ARL3, ARL8B, ARPC1A, ARPC2, ARPC3, ASAH1, ASPH, ATP6V1A, ATP6V1B2, ATP6V1E1, ATXN2L, AUP1, BAG2, BCAP31, BCL10, BIRC6, BSG, CALD1, CALM1, CALR, CALU, CAND1, CANX, CAP1, CAP2, CAPN2, CAPRIN1, CAPZA1, CAPZA2, CAPZB, CASP8, CAT, CBX3, CCT2, CCT3, CCT4, CCT5, CCT6A, CCT7, CCT8, CDC42BPB, CDK1, CDK2, CDK5RAP3, CHID1, CHORDC1, CHPF2, CIRBP, CKAP4, CKAP5, CLASP1, CLASP2, CLIC4, CLTA, CLTC, CLU, CLUH, CNOT1, COCH, COLGALT1, COPA, COPB1, COPB2, COPE, COPG1, COPG2, COPS7B, CORO1C, COTL1, CPNE1, CPNE3, CROCC, CRTAP, CSNK2B, CTDP1, CTSD, CTSZ, CTTN, CUL1, CUL4B, CUL5, CYB5R3, CYFIP1, CYRIB, DBN1, DBNL, DCAF5, DCAF6, DCAF7, DCPS, DCTN1, DCTN2, DCXR, DDB1, DDOST, DDX1, DDX17, DDX19B, DDX20, DDX3X, DDX6, DENR, DERA, DHCR7, DHRS7B, DHX9, DLGAP5, DNAJA1, DNAJA3, DNAJB11, DNAJB12, DNAJC10, DNAJC3, DNM1L, DNM2, DPYSL2, DPYSL3, DRG1, DSP, DTL, DYNC1H1, DYNC1I2, ECE2, EDC4, EDEM3, EEA1, EEF1A1, EEF2, EEF2K, EFTUD2, EHD4, EIF2AK2, EIF2S1, EIF4B, EIF4G1, EIF4H, EMD, EML4, EPB41L2, EPB41L3, EPPK1, EPS15, ERAP1, ERLEC1, ERLIN1, ERO1B, ERP29, ERP44, ESYT1, EXOC8, EZR, FABP5, FAF2, FBXO2, FBXO22, FBXO9, FKBP10, FKBP8, FLG2, FLII, FLNA, FLNB, FLOT1, FLOT2, FMR1, FOXRED2, FSCN1, FUCA2, FXR1, FXR2, GANAB, GAPDH, GBF1, GDI2, GEMIN5, GGH, GIGYF2, GLA, GLMN, GNA11, GNAI1, GNAI3, GNAQ, GOLGA2, GOPC, GPI, GSN, GSTP1, GUSB, HAUS6, HAUS8, HEATR5B, HEXA, HEXB, HLA-A, HLA-B, HLA-C, HNRNPA2B1, HNRNPC, HRNR, HSP90AA1, HSP90AB1, HSP90B1, HSPA14, HSPA1A, HSPA5, HSPA6, HSPA8, HSPB1, HSPD1, HSPH1, HTRA2, HTT, HUWE1, HYOU1, HYPK, IDH1, IFIT5, IGF2BP1, IGF2BP2, IMPDH1, IMPDH2, IQGAP1, ITPR3, JUP, KATNA1, KDELR1, KIF11, KIF1A, KIF1B, KIF2A, KIF2C, KIF4A, KIF5B, KNTC1, KPNB1, KRT1, KRT10, KRT13, KRT14, KRT16, KRT17, KRT18, KRT19, KRT2, KRT23, KRT31, KRT33B, KRT35, KRT36, KRT5, KRT6A, KRT76, KRT77, KRT8, KRT80, KRT83, KRT84, KTN1, LAMB1, LAMB3, LAMC1, LARP1, LARP4B, LARS1, LARS2, LBR, LCP1, LGALS3BP, LGMN, LIMA1, LLGL1, LMAN1, LNPEP, LPCAT1, LRP1, LRPPRC, LRRFIP1, LSG1, LSM14A, LTN1, LTV1, LYZ, MACF1, MAGED2, MAGT1, MAN2B1, MAP1B, MAP1S, MAP2K1, MAP2K2, MAP4, MAP7, MAPK1, MAPK3, MAPRE1, MARCKS, MCM2, MDN1, MESD, MIA3, MLEC, MMS19, MOGS, MRTO4, MSN, MTA1, MTOR, MYH10, MYH14, MYH9, MYO1B, MYO5A, MYO5B, MYO6, NAA10, NAA15, NAA16, NAA30, NAA35, NCLN, NDRG1, NECAP2, NEU1, NHERF1, NHLRC2, NOMO2, NSF, NSFL1C, NUCB1, NUMA1, OCRL, OLA1, OPTN, OS9, OSBP, OSBPL1A, OSBPL8, P3H1, P3H3, P4HA1, P4HA2, P4HB, PA2G4, PABPC1, PABPC4, PATL1, PCSK5, PCSK6, PDCD6IP, PDIA3, PDIA4, PDIA6, PDLIM5, PDXP, PEF1, PFKL, PGM2L1, PGRMC1, PHB1, PHB2, PIK3R4, PIP4K2A, PIP4K2B, PIP4K2C, PITPNB, PJA2, PKM, PKN2, PKP1, PLEC, PLOD1, PLOD3, PLS3, PNP, PNPLA6, PNPT1, POF1B, POGLUT2, POLD1, POLR2C, PPIA, PPIB, PPP1R12A, PPP2R1A, PRC1, PRDX3, PRDX4, PRDX6, PRKCD, PRKCSH, PRPF31, PRPF4, PRPF40A, PSEN2, PSMA1, PSMA2, PSMA4, PSMA5, PSMA6, PSMB1, PSMB5, PSMB7, PSMC1, PSMC2, PSMC3, PSMC4, PSMC5, PSMC6, PSMD1, PSMD11, PSMD12, PSMD13, PSMD14, PSMD2, PSMD3, PSMD6, PSMD7, PTGES2, PTPN1, PTPN11, PTPN12, PUF60, PUM1, PYGB, PYGL, QSOX2, RAB10, RAB11A, RAB11B, RAB13, RAB14, RAB18, RAB1A, RAB21, RAB2B, RAB30, RAB32, RAB33B, RAB35, RAB3D, RAB3GAP1, RAB4A, RAB5A, RAB5B, RAB5C, RAB6A, RAB7A, RAB9A, RABEP1, RAC2, RAN, RANBP1, RANBP2, RANBP3, RANBP9, RANGAP1, RAP1B, RAP2B, RBM3, RBM39, RBM4, RCN1, RCN2, RDH14, RDX, RFC4, RHEB, RHOG, RIF1, ROCK1, RPL10, RPL10A, RPL11, RPL12, RPL13, RPL13A, RPL14, RPL15, RPL17, RPL18, RPL18A, RPL19, RPL21, RPL22, RPL23, RPL23A, RPL24, RPL26, RPL27A, RPL28, RPL3, RPL30, RPL31, RPL34, RPL35, RPL35A, RPL36, RPL36A, RPL36AL, RPL4, RPL5, RPL6, RPL7, RPL7A, RPL8, RPL9, RPLP0, RPN1, RPN2, RPS11, RPS13, RPS18, RPS19, RPS21, RPS25, RPS26, RPS27, RPS27A, RPS28, RPS3, RPS3A, RPS4X, RPS5, RPS7, RPS9, RRAGA, RRBP1, RSL1D1, RUFY1, S100A7, S100A8, S100A9, SACM1L, SAR1A, SAR1B, SARM1, SART3, SCFD1, SDF2, SDF2L1, SDF4, SEC11A, SEC13, SEC22B, SEC23A, SEC23IP, SEC24A, SEC24C, SEC31A, SEC61A1, SEL1L, SERPINB1, SERPINB12, SERPINH1, SF3A1, SFN, SH3GLB1, SHMT2, SKP1, SLAIN2, SLC2A1, SLC35B2, SLFN11, SMN1, SNX27, SNX6, SNX9, SPAG5, SPAG9, SPTAN1, SPTBN1, SPTLC1, SRC, SRP68, SRP72, SRP9, SRPRB, SRRM2, STK38L, STOM, STOML2, STT3A, STT3B, STXBP2, SUMF2, SURF4, SURF6, SYNRG, TACC1, TACC3, TARS1, TARS2, TBC1D4, TBCA, TBCB, TBCD, TBCE, TBL2, TCP1, TECR, TFAM, TFG, TFRC, TGM1, THBS1, TMED10, TMED4, TMED7, TMED9, TMOD3, TMX1, TOR1A, TOR1AIP2, TOR1B, TPM1, TPM3, TPM4, TRAP1, TRAPPC8, TRIM21, TRIP11, TTK, TUBA1A, TUBA1B, TUBA1C, TUBA4A, TUBB, TUBB2A, TUBB2B, TUBB3, TUBB4A, TUBB4B, TUBB6, TUBG1, TUBGCP2, TWF1, TXNDC5, U2AF1, UBA1, UGGT1, UGGT2, USO1, USP47, USP5, VBP1, VCL, VCP, VIM, VPS16, VPS26A, VPS26B, VPS35, VPS51, VPS52, VRK1, WASF2, WDR1, WDR18, WDR41, WDR62, WDR81, XRCC5, XRCC6, YBX1, YWHAB, YWHAE, YWHAG, YWHAH, YWHAQ, YWHAZ, ZC3H15, ZFYVE16, ZMPSTE24, ZNF622

Column: mmc4.xlsx-8-G2341R_Comparisons-Unnamed_1
Caption: Supplemental Table S3
Genes (1294): AACS, AARS1, AARS2, ABCB1, ABCD3, ABCE1, ABCF1, ABCF3, ACAA2, ACACA, ACAD9, ACADVL, ACAT1, ACAT2, ACBD3, ACLY, ACO2, ACOT7, ACP1, ACSL3, ACTA2, ACTB, ACTN1, ACTN4, ACTR1A, ACTR2, ACTR3, ADAMTS1, ADRM1, ADSL, ADSS2, AFG3L2, AGPAT1, AGPS, AHCY, AHCYL1, AHSA1, AHSG, AIFM1, AIMP1, AK1, AK6, AKAP12, AKT2, ALB, ALDH16A1, ALDH18A1, ALDH1A2, ALDH1B1, ALDH9A1, ALDOA, ALOX12B, ALYREF, ANAPC7, ANKFY1, ANKHD1, ANKLE2, ANKRD17, ANKRD28, ANKRD52, ANP32A, ANP32B, ANXA1, ANXA11, ANXA2, ANXA3, ANXA4, ANXA5, ANXA6, ANXA7, AP1B1, AP1M1, AP3B1, APEX1, APMAP, APRT, ARCN1, ARF5, ARG1, ARGLU1, ARHGEF2, ARIH1, ARIH2, ARL2, ARL3, ARMC6, ARPC3, ARPC4, ASAH1, ASCC3, ASNS, ASPH, ATAD3A, ATAD3B, ATIC, ATP13A1, ATP1A1, ATP2A2, ATP2B1, ATP5F1A, ATP5F1B, ATP5F1C, ATP6V1A, ATP6V1B2, ATP6V1E1, ATXN10, ATXN2L, AUP1, AZGP1, BAG2, BAG3, BCAP31, BCAT1, BLM, BMP1, BOLA2, BPNT1, BRAT1, BRI3BP, BSG, BTF3, BUB3, BYSL, BZW1, C1QBP, CA2, CACYBP, CAD, CALD1, CALM1, CALR, CALU, CAMK1D, CAMSAP3, CAND1, CANX, CAP1, CAP2, CAPN1, CAPN2, CAPRIN1, CAPZA1, CAPZB, CARM1, CASP14, CASP3, CAST, CAT, CBR1, CBS, CBX3, CC2D1A, CCAR2, CCDC124, CCDC47, CCDC6, CCT2, CCT3, CCT4, CCT5, CCT6A, CCT7, CCT8, CD2BP2, CDC123, CDC34, CDC37, CDC42BPB, CDK1, CDK2, CDK6, CDKN2A, CFL1, CHCHD3, CHD1L, CHD4, CHID1, CIAO1, CIAPIN1, CKAP4, CKAP5, CKB, CKMT1A, CLASP2, CLCC1, CLIC1, CLNS1A, CLPX, CLTA, CLTC, CLU, CLUH, CMPK1, CNBP, CNDP2, CNOT1, CNP, COCH, COLGALT1, COPA, COPB1, COPB2, COPE, COPG1, COPG2, COPRS, COPS2, COPS3, COPS4, COPS5, COPS6, COPS7A, COPS8, CORO1C, COX4I1, COX5A, CPNE1, CPNE3, CPOX, CPSF2, CRELD2, CRLF3, CROCC, CRTAP, CS, CSDE1, CSE1L, CSNK2A2, CTBP2, CTPS1, CTSD, CTSZ, CTTN, CUL1, CUL2, CUL3, CUL4B, CUL5, CYB5R3, CYFIP1, DARS1, DARS2, DBN1, DBNL, DCAF7, DCD, DCTN1, DCTN2, DCTPP1, DCUN1D5, DCXR, DDB1, DDOST, DDT, DDX1, DDX17, DDX19B, DDX21, DDX23, DDX39A, DDX39B, DDX3X, DDX42, DDX46, DDX5, DDX6, DEK, DENR, DERA, DHCR24, DHCR7, DHRS7B, DHX15, DHX30, DHX9, DIAPH1, DICER1, DIS3, DLD, DLGAP5, DLST, DNAJA1, DNAJA2, DNAJB1, DNAJB11, DNAJB12, DNAJC10, DNAJC2, DNAJC3, DNAJC7, DNAJC9, DNM1L, DNM2, DNMT1, DOCK11, DOCK4, DOCK7, DPM1, DPP9, DPYSL2, DRG1, DSC1, DSC2, DSG1, DSP, DTYMK, DUT, DYNC1H1, DYNC1I2, EBNA1BP2, ECD, ECH1, ECHS1, ECM1, ECPAS, EDC4, EDEM3, EEA1, EEF1A1, EEF1D, EEF1G, EEF2, EEF2K, EFTUD2, EIF2B2, EIF2B5, EIF2S1, EIF2S2, EIF2S3, EIF3A, EIF3B, EIF3C, EIF3CL, EIF3D, EIF3E, EIF3F, EIF3G, EIF3H, EIF3I, EIF3K, EIF3L, EIF3M, EIF4A1, EIF4A3, EIF4B, EIF4G1, EIF4G3, EIF4H, EIF5, EIF5A, EIF6, ELAC2, ELAVL1, ELMO2, ELP1, EMC1, EMC2, EMC3, EMC4, EMD, EML4, ENAH, ENO1, EPB41L3, EPPK1, EPRS1, ERO1A, ERO1B, ERP29, ERP44, ESYT1, ESYT2, ETFB, EXOC1, EXOC3, EXOC4, EXOC8, EZR, FABP5, FAF1, FAF2, FAM120B, FANCI, FARSA, FARSB, FASN, FBXO22, FDFT1, FDXR, FEN1, FERMT2, FH, FKBP10, FKBP3, FKBP4, FKBP8, FKBP9, FLG2, FLII, FLNA, FLNB, FLOT1, FLOT2, FOXRED2, FSCN1, FUBP1, FUCA2, FXR2, G3BP1, G6PD, GALK1, GANAB, GAPDH, GAPVD1, GART, GBF1, GCN1, GDI2, GEMIN4, GEMIN5, GEMIN6, GEMIN8, GFPT1, GGCT, GGH, GIGYF2, GK, GLA, GLMN, GLRX3, GLUD1, GMDS, GMPS, GNA11, GNAI3, GNAS, GNL1, GOLGA2, GOPC, GOT2, GPD2, GPHN, GPI, GPKOW, GPS1, GSN, GSPT1, GSPT2, GSTM3, GSTP1, GTF2I, GTF3C4, GTPBP1, GUSB, H2AX, H2BC12, H2BC26, H3C1, H4C1, HACD3, HADH, HADHA, HADHB, HARS1, HAT1, HAUS1, HAUS5, HAUS6, HBS1L, HDAC1, HDAC2, HDGF, HDGFL2, HDLBP, HECTD1, HEXA, HEXB, HEXIM1, HGH1, HK1, HK2, HLA-A, HLA-C, HNRNPA1, HNRNPA2B1, HNRNPA3, HNRNPAB, HNRNPC, HNRNPD, HNRNPDL, HNRNPF, HNRNPH1, HNRNPK, HNRNPL, HNRNPM, HNRNPR, HNRNPU, HPRT1, HRNR, HSD17B10, HSD17B4, HSDL1, HSDL2, HSP90AA1, HSP90AB1, HSP90B1, HSPA14, HSPA1A, HSPA2, HSPA4, HSPA4L, HSPA5, HSPA8, HSPA9, HSPD1, HSPH1, HTATSF1, HUWE1, HYOU1, IARS1, IARS2, IDE, IDH1, IDH2, IDH3A, IGF2BP1, IGF2BP3, ILKAP, IMMT, IMPDH1, IMPDH2, INF2, INTS4, IPO4, IPO5, IPO7, IPO8, IPO9, IQGAP1, IRS4, ISYNA1, ITPR3, IVD, JMJD6, JUP, KARS1, KATNA1, KHSRP, KIF11, KIF2A, KIF2C, KIF4A, KIF5B, KIFBP, KLC1, KLC2, KLC4, KNTC1, KPNA2, KPNA6, KPNB1, KPRP, KRT1, KRT13, KRT14, KRT16, KRT17, KRT18, KRT23, KRT31, KRT33B, KRT35, KRT36, KRT5, KRT6A, KRT6B, KRT6C, KRT73, KRT77, KRT78, KRT80, KRT83, KRT9, KTN1, LAMB1, LAMB3, LAMC1, LANCL1, LAP3, LARP4B, LARP7, LARS1, LBR, LCP1, LDHA, LDHB, LETM1, LGALS3BP, LIG3, LLGL1, LMAN1, LMNA, LMNB1, LMNB2, LNPEP, LONP1, LPCAT1, LRBA, LRPPRC, LRRC40, LRRC47, LRRFIP1, LSG1, LSM14A, LSR, LTA4H, LUC7L, LUC7L2, LUC7L3, LYZ, MACF1, MAD2L1, MAGED2, MAGT1, MAOA, MAP1B, MAP4, MAP7, MAPK3, MAT2A, MATR3, MCCC2, MCM2, MCM3, MCM4, MCM5, MCM6, MCM7, MCMBP, MDH1, MDH2, MDN1, ME2, MED23, MESD, MFN2, MIA3, MLEC, MMS19, MOGS, MRE11, MRI1, MRPL18, MRPL43, MRPL44, MRPS2, MRPS26, MRPS6, MSH2, MSH3, MSH6, MSN, MTA1, MTA2, MTAP, MTHFD1, MTHFD1L, MTHFD2, MTOR, MYH10, MYH9, MYL12B, MYL6, MYO1B, MYO1C, MYO5A, MYO5B, MYO6, NAA10, NAA15, NAA16, NACA, NAMPT, NAP1L1, NARS1, NASP, NCAPD2, NCAPG, NCAPH, NCAPH2, NCDN, NCKAP1, NCLN, NDUFS1, NDUFS2, NDUFS3, NEK9, NELFE, NEMP1, NEU1, NHLRC2, NIBAN1, NID1, NNT, NOMO2, NONO, NOP56, NPEPPS, NPM1, NSF, NSFL1C, NSUN2, NSUN4, NT5C2, NUCLEOLIN, NUDC, NUDT5, NUP133, NUP155, NUP210, NUP93, NXF1, OAT, ODR4, OGA, OGFR, OGT, OLA1, ORC2, OS9, OSBPL11, OSBPL1A, OSBPL8, OSGEP, OTULIN, P3H1, P3H3, P3H4, P4HA1, P4HA2, P4HB, PA2G4, PABPC1, PABPC4, PAICS, PAIP1, PANK4, PAPSS2, PARK7, PARP1, PBXIP1, PCBP1, PCBP2, PCK2, PCMT1, PCNA, PDCD2L, PDCD4, PDCD5, PDCD6IP, PDCL, PDHA1, PDHB, PDIA3, PDIA4, PDIA6, PDK3, PDXDC1, PEG10, PEPD, PFAS, PFDN1, PFDN2, PFKFB2, PFKFB3, PFKL, PFKM, PFKP, PFN2, PGAM5, PGD, PGK1, PGM3, PGRMC1, PHB1, PHB2, PHF5A, PHGDH, PIP4K2C, PIP5K1C, PITHD1, PITRM1, PKM, PKN2, PKP1, PLAA, PLBD2, PLD3, PLEKHA1, PLOD1, PLOD2, PLOD3, PLS3, PM20D2, PML, PMPCA, PMPCB, PNO1, PNP, POF1B, POGLUT2, POLA1, POLD1, POLR2B, POLR2E, POLR2H, POLRMT, POR, PPA1, PPAT, PPIA, PPIB, PPIL4, PPM1B, PPM1G, PPP1CA, PPP1R7, PPP2CB, PPP2R1A, PPP2R2A, PPP3CA, PPP4C, PPP5C, PPP6R3, PRDX1, PRDX2, PRDX3, PRDX4, PRDX6, PRKAA1, PRKACA, PRKAR1A, PRKCD, PRKCSH, PRKDC, PRKRA, PRMT1, PRMT5, PRPF31, PRPF6, PRPF8, PRPS1, PRPS2, PRPSAP1, PRPSAP2, PRRC2C, PSAT1, PSMA1, PSMA2, PSMA3, PSMA4, PSMA5, PSMA6, PSMA7, PSMB1, PSMB4, PSMB5, PSMB6, PSMB7, PSMC1, PSMC2, PSMC3, PSMC4, PSMC5, PSMC6, PSMD1, PSMD11, PSMD12, PSMD13, PSMD14, PSMD2, PSMD3, PSMD4, PSMD6, PSMD8, PSME2, PSME3, PSPC1, PTCD1, PTGES2, PTMA, PTPN1, PTPN11, PUF60, PUS1, PYGB, PYGL, QNG1, QSOX2, RAB10, RAB11B, RAB11FIP1, RAB13, RAB14, RAB18, RAB1A, RAB21, RAB35, RAB3GAP1, RAB3GAP2, RAB4A, RAB5B, RAB5C, RAB6A, RAB6B, RAB7A, RAB9A, RABEP1, RABL6, RAC2, RACK1, RAD23B, RAD50, RANBP2, RANBP3, RANGAP1, RAP2B, RARS1, RBBP4, RBBP7, RBM10, RBM12, RBM14, RBM17, RBM3, RBM39, RBMX, RCC2, RCN1, RCN2, RDH14, RFC2, RFC3, RFC4, RFC5, RHOA, RHOC, RHOG, RIOK1, RIOX1, RMDN3, RNF213, RNF40, RNH1, RNPEP, RO60, ROCK1, ROCK2, RPA1, RPL10, RPL13, RPL13A, RPL14, RPL15, RPL18, RPL18A, RPL19, RPL22, RPL23, RPL26, RPL27A, RPL3, RPL30, RPL31, RPL35A, RPL36, RPL36AL, RPL4, RPL5, RPL6, RPL7, RPL8, RPL9, RPN1, RPN2, RPS13, RPS14, RPS16, RPS18, RPS19, RPS2, RPS21, RPS25, RPS26, RPS27A, RPS28, RPS3, RPS3A, RPS4X, RPS5, RPS6, RPS7, RPS8, RPS9, RPSA, RRAGA, RRAS2, RRBP1, RRM1, RRM2, RRP1, RTCB, RUVBL1, RUVBL2, SAFB, SAFB2, SAMHD1, SAR1A, SAR1B, SARS2, SART3, SATB2, SBDS, SBF1, SCAMP3, SCFD1, SCRN1, SCYL2, SDF2, SDF2L1, SDF4, SDHA, SDHB, SEC11A, SEC22B, SEC23A, SEC23B, SEC23IP, SEC24C, SEC61A1, SEC63, SEL1L, SERBP1, SERPINB12, SERPINB6, SERPINH1, SET, SF3A2, SF3B1, SF3B2, SF3B3, SF3B6, SFN, SFPQ, SFXN1, SH3GL1, SH3GLB1, SHMT2, SHTN1, SIGMAR1, SIRT1, SKIC8, SKP1, SLAIN2, SLC1A5, SLC25A1, SLC25A11, SLC25A13, SLC25A20, SLC25A4, SLC25A5, SLC27A4, SLC30A7, SLC35B2, SLC4A1AP, SLFN11, SLK, SMARCA4, SMARCA5, SMARCC1, SMARCC2, SMC1A, SMC2, SMC3, SMC4, SMN1, SND1, SNRNP200, SNRNP40, SNRNP70, SNRPA1, SORD, SPAG9, SPTAN1, SPTBN1, SPTBN2, SPTLC1, SPTLC2, SRC, SRM, SRP68, SRP72, SRP9, SRPK1, SRRT, SRSF1, SRSF2, SRSF3, SRSF5, SRSF6, SSB, SSR4, SSRP1, SSU72, STAT1, STAT3, STIP1, STK24, STK38, STK38L, STMN1, STOM, STOML2, STRAP, STRN, STT3A, STT3B, STUB1, STXBP2, SUB1, SUCLG2, SULT1A3, SUMF2, SUPT16H, SUPT5H, SURF6, SYNCRIP, SYNGR2, TAB1, TACC3, TAGLN2, TARDBP, TARS1, TARS2, TBC1D15, TBCA, TBCB, TBL2, TCERG1, TCP1, TECR, TES, TFAM, TFG, TFRC, TG, TGM1, TGM3, THBS1, THEM6, THOC6, THOP1, THRAP3, TIMM44, TIMM50, TJP2, TKFC, TKT, TLN1, TMED9, TMOD3, TMPO, TMX1, TMX2, TNPO1, TOMM40, TOMM70, TOR1A, TOR1B, TPI1, TPM1, TPM3, TPM4, TRAP1, TRAPPC3, TRIM21, TRIM25, TRIM28, TRIP11, TRIP13, TRMT1, TRMT112, TRMT1L, TSFM, TSLIG3B, TSN, TSNAX, TSR1, TTC1, TTC27, TTC4, TTK, TTLL12, TUBA1B, TUBA1C, TUBA4A, TUBB, TUBB2A, TUBB3, TUBB4A, TUBB4B, TUBB6, TUBG1, TUBGCP2, TUFM, TWF1, TXLNA, TXLNG, TXN, TXNDC5, TYMS, TYSND1, U2AF1, UBA1, UBA2, UBA3, UBA6, UBE2M, UBE2O, UBE2Q1, UBE2R2, UBE4B, UBR4, UBXN1, UCK2, UFL1, UGDH, UGGT1, UGGT2, UHRF1, UMPS, UNC45A, UPF1, UQCRC1, UQCRC2, UQCRFS1, URGCP, USO1, USP11, USP14, USP15, USP5, USP9X, VARS1, VBP1, VCL, VCP, VDAC1, VDAC2, VIM, VPS26A, VPS26B, VPS35, VPS51, WARS1, WASF2, WDR1, WDR18, WDR26, WDR77, XPO1, XPO5, XPO7, XPOT, XRCC5, XRCC6, YARS1, YARS2, YBX1, YBX3, YPEL5, YTHDC2, YWHAB, YWHAE, YWHAG, YWHAH, YWHAQ, YWHAZ, ZC3H15, ZC3HAV1, ZNF598, ZNF622, ZRANB2, ZW10

Column: mmc4.xlsx-9-G2341R_-_Summary-Unnamed_1
Caption: Supplemental Table S3
Genes (1295): AACS, AARS1, AARS2, ABCB1, ABCD3, ABCE1, ABCF1, ABCF3, ACAA2, ACACA, ACAD9, ACADVL, ACAT1, ACAT2, ACBD3, ACLY, ACO2, ACOT7, ACP1, ACSL3, ACTA2, ACTB, ACTN1, ACTN4, ACTR1A, ACTR2, ACTR3, ADAMTS1, ADRM1, ADSL, ADSS2, AFG3L2, AGPAT1, AGPS, AHCY, AHCYL1, AHSA1, AHSG, AIFM1, AIMP1, AK1, AK6, AKAP12, AKT2, ALB, ALDH16A1, ALDH18A1, ALDH1A2, ALDH1B1, ALDH9A1, ALDOA, ALOX12B, ALYREF, ANAPC7, ANKFY1, ANKHD1, ANKLE2, ANKRD17, ANKRD28, ANKRD52, ANP32A, ANP32B, ANXA1, ANXA11, ANXA2, ANXA3, ANXA4, ANXA5, ANXA6, ANXA7, AP1B1, AP1M1, AP3B1, APEX1, APMAP, APRT, ARCN1, ARF5, ARG1, ARGLU1, ARHGEF2, ARIH1, ARIH2, ARL2, ARL3, ARMC6, ARPC3, ARPC4, ASAH1, ASCC3, ASNS, ASPH, ATAD3A, ATAD3B, ATIC, ATP13A1, ATP1A1, ATP2A2, ATP2B1, ATP5F1A, ATP5F1B, ATP5F1C, ATP6V1A, ATP6V1B2, ATP6V1E1, ATXN10, ATXN2L, AUP1, AZGP1, BAG2, BAG3, BCAP31, BCAT1, BLM, BMP1, BOLA2, BPNT1, BRAT1, BRI3BP, BSG, BTF3, BUB3, BYSL, BZW1, C1QBP, CA2, CACYBP, CAD, CALD1, CALM1, CALR, CALU, CAMK1D, CAMSAP3, CAND1, CANX, CAP1, CAP2, CAPN1, CAPN2, CAPRIN1, CAPZA1, CAPZB, CARM1, CASP14, CASP3, CAST, CAT, CBR1, CBS, CBX3, CC2D1A, CCAR2, CCDC124, CCDC47, CCDC6, CCT2, CCT3, CCT4, CCT5, CCT6A, CCT7, CCT8, CD2BP2, CDC123, CDC34, CDC37, CDC42BPB, CDK1, CDK2, CDK6, CDKN2A, CFL1, CHCHD3, CHD1L, CHD4, CHID1, CIAO1, CIAPIN1, CKAP4, CKAP5, CKB, CKMT1A, CLASP2, CLCC1, CLIC1, CLNS1A, CLPX, CLTA, CLTC, CLU, CLUH, CMPK1, CNBP, CNDP2, CNOT1, CNP, COCH, COLGALT1, COPA, COPB1, COPB2, COPE, COPG1, COPG2, COPRS, COPS2, COPS3, COPS4, COPS5, COPS6, COPS7A, COPS8, CORO1C, COX4I1, COX5A, CPNE1, CPNE3, CPOX, CPSF2, CRELD2, CRLF3, CROCC, CRTAP, CS, CSDE1, CSE1L, CSNK2A2, CTBP2, CTPS1, CTSD, CTSZ, CTTN, CUL1, CUL2, CUL3, CUL4B, CUL5, CYB5R3, CYFIP1, DARS1, DARS2, DBN1, DBNL, DCAF7, DCD, DCTN1, DCTN2, DCTPP1, DCUN1D5, DCXR, DDB1, DDOST, DDT, DDX1, DDX17, DDX19B, DDX21, DDX23, DDX39A, DDX39B, DDX3X, DDX42, DDX46, DDX5, DDX6, DEK, DENR, DERA, DHCR24, DHCR7, DHRS7B, DHX15, DHX30, DHX9, DIAPH1, DICER1, DIS3, DLD, DLGAP5, DLST, DNAJA1, DNAJA2, DNAJB1, DNAJB11, DNAJB12, DNAJC10, DNAJC2, DNAJC3, DNAJC7, DNAJC9, DNM1L, DNM2, DNMT1, DOCK11, DOCK4, DOCK7, DPM1, DPP9, DPYSL2, DRG1, DSC1, DSC2, DSG1, DSP, DTYMK, DUT, DYNC1H1, DYNC1I2, EBNA1BP2, ECD, ECH1, ECHS1, ECM1, ECPAS, EDC4, EDEM3, EEA1, EEF1A1, EEF1D, EEF1G, EEF2, EEF2K, EFTUD2, EIF2B2, EIF2B5, EIF2S1, EIF2S2, EIF2S3, EIF3A, EIF3B, EIF3C, EIF3CL, EIF3D, EIF3E, EIF3F, EIF3G, EIF3H, EIF3I, EIF3K, EIF3L, EIF3M, EIF4A1, EIF4A3, EIF4B, EIF4G1, EIF4G3, EIF4H, EIF5, EIF5A, EIF6, ELAC2, ELAVL1, ELMO2, ELP1, EMC1, EMC2, EMC3, EMC4, EMD, EML4, ENAH, ENO1, EPB41L3, EPPK1, EPRS1, ERO1A, ERO1B, ERP29, ERP44, ESYT1, ESYT2, ETFB, EXOC1, EXOC3, EXOC4, EXOC8, EZR, FABP5, FAF1, FAF2, FAM120B, FANCI, FARSA, FARSB, FASN, FBXO22, FDFT1, FDXR, FEN1, FERMT2, FH, FKBP10, FKBP3, FKBP4, FKBP8, FKBP9, FLG2, FLII, FLNA, FLNB, FLOT1, FLOT2, FOXRED2, FSCN1, FUBP1, FUCA2, FXR2, G3BP1, G6PD, GALK1, GANAB, GAPDH, GAPVD1, GART, GBF1, GCN1, GDI2, GEMIN4, GEMIN5, GEMIN6, GEMIN8, GFPT1, GGCT, GGH, GIGYF2, GK, GLA, GLMN, GLRX3, GLUD1, GMDS, GMPS, GNA11, GNAI3, GNAS, GNL1, GOLGA2, GOPC, GOT2, GPD2, GPHN, GPI, GPKOW, GPS1, GSN, GSPT1, GSPT2, GSTM3, GSTP1, GTF2I, GTF3C4, GTPBP1, GUSB, H2AX, H2BC12, H2BC26, H3C1, H4C1, HACD3, HADH, HADHA, HADHB, HARS1, HAT1, HAUS1, HAUS5, HAUS6, HBS1L, HDAC1, HDAC2, HDGF, HDGFL2, HDLBP, HECTD1, HEXA, HEXB, HEXIM1, HGH1, HK1, HK2, HLA-A, HLA-C, HNRNPA1, HNRNPA2B1, HNRNPA3, HNRNPAB, HNRNPC, HNRNPD, HNRNPDL, HNRNPF, HNRNPH1, HNRNPK, HNRNPL, HNRNPM, HNRNPR, HNRNPU, HPRT1, HRNR, HSD17B10, HSD17B4, HSDL1, HSDL2, HSP90AA1, HSP90AB1, HSP90B1, HSPA14, HSPA1A, HSPA2, HSPA4, HSPA4L, HSPA5, HSPA8, HSPA9, HSPD1, HSPH1, HTATSF1, HUWE1, HYOU1, IARS1, IARS2, IDE, IDH1, IDH2, IDH3A, IGF2BP1, IGF2BP3, ILKAP, IMMT, IMPDH1, IMPDH2, INF2, INTS4, IPO4, IPO5, IPO7, IPO8, IPO9, IQGAP1, IRS4, ISYNA1, ITPR3, IVD, JMJD6, JUP, KARS1, KATNA1, KHSRP, KIF11, KIF2A, KIF2C, KIF4A, KIF5B, KIFBP, KLC1, KLC2, KLC4, KNTC1, KPNA2, KPNA6, KPNB1, KPRP, KRT1, KRT13, KRT14, KRT16, KRT17, KRT18, KRT23, KRT31, KRT33B, KRT35, KRT36, KRT5, KRT6A, KRT6B, KRT6C, KRT73, KRT77, KRT78, KRT80, KRT83, KRT9, KTN1, LAMB1, LAMB3, LAMC1, LANCL1, LAP3, LARP4B, LARP7, LARS1, LBR, LCP1, LDHA, LDHB, LETM1, LGALS3BP, LIG3, LLGL1, LMAN1, LMNA, LMNB1, LMNB2, LNPEP, LONP1, LPCAT1, LRBA, LRPPRC, LRRC40, LRRC47, LRRFIP1, LSG1, LSM14A, LSR, LTA4H, LUC7L, LUC7L2, LUC7L3, LYZ, MACF1, MAD2L1, MAGED2, MAGT1, MAOA, MAP1B, MAP4, MAP7, MAPK3, MAT2A, MATR3, MCCC2, MCM2, MCM3, MCM4, MCM5, MCM6, MCM7, MCMBP, MDH1, MDH2, MDN1, ME2, MED23, MESD, MFN2, MIA3, MLEC, MMS19, MOGS, MRE11, MRI1, MRPL18, MRPL43, MRPL44, MRPS2, MRPS26, MRPS6, MSH2, MSH3, MSH6, MSN, MTA1, MTA2, MTAP, MTHFD1, MTHFD1L, MTHFD2, MTOR, MYH10, MYH9, MYL12B, MYL6, MYO1B, MYO1C, MYO5A, MYO5B, MYO6, NAA10, NAA15, NAA16, NACA, NAMPT, NAP1L1, NARS1, NASP, NCAPD2, NCAPG, NCAPH, NCAPH2, NCDN, NCKAP1, NCLN, NDUFS1, NDUFS2, NDUFS3, NEK9, NELFE, NEMP1, NEU1, NHLRC2, NIBAN1, NID1, NNT, NOMO2, NONO, NOP56, NPEPPS, NPM1, NSF, NSFL1C, NSUN2, NSUN4, NT5C2, NUCLEOLIN, NUDC, NUDT5, NUP133, NUP155, NUP210, NUP93, NXF1, OAT, ODR4, OGA, OGFR, OGT, OLA1, ORC2, OS9, OSBPL11, OSBPL1A, OSBPL8, OSGEP, OTULIN, P3H1, P3H3, P3H4, P4HA1, P4HA2, P4HB, PA2G4, PABPC1, PABPC4, PAICS, PAIP1, PANK4, PAPSS2, PARK7, PARP1, PBXIP1, PCBP1, PCBP2, PCK2, PCMT1, PCNA, PDCD2L, PDCD4, PDCD5, PDCD6IP, PDCL, PDHA1, PDHB, PDIA3, PDIA4, PDIA6, PDK3, PDXDC1, PEG10, PEPD, PFAS, PFDN1, PFDN2, PFKFB2, PFKFB3, PFKL, PFKM, PFKP, PFN2, PGAM5, PGD, PGK1, PGM3, PGRMC1, PHB1, PHB2, PHF5A, PHGDH, PIP4K2C, PIP5K1C, PITHD1, PITRM1, PKM, PKN2, PKP1, PLAA, PLBD2, PLD3, PLEKHA1, PLOD1, PLOD2, PLOD3, PLS3, PM20D2, PML, PMPCA, PMPCB, PNO1, PNP, POF1B, POGLUT2, POLA1, POLD1, POLR2B, POLR2E, POLR2H, POLRMT, POR, PPA1, PPAT, PPIA, PPIB, PPIL4, PPM1B, PPM1G, PPP1CA, PPP1R7, PPP2CB, PPP2R1A, PPP2R2A, PPP3CA, PPP4C, PPP5C, PPP6R3, PRDX1, PRDX2, PRDX3, PRDX4, PRDX6, PRKAA1, PRKACA, PRKAR1A, PRKCD, PRKCSH, PRKDC, PRKRA, PRMT1, PRMT5, PRPF31, PRPF6, PRPF8, PRPS1, PRPS2, PRPSAP1, PRPSAP2, PRRC2C, PSAT1, PSMA1, PSMA2, PSMA3, PSMA4, PSMA5, PSMA6, PSMA7, PSMB1, PSMB4, PSMB5, PSMB6, PSMB7, PSMC1, PSMC2, PSMC3, PSMC4, PSMC5, PSMC6, PSMD1, PSMD11, PSMD12, PSMD13, PSMD14, PSMD2, PSMD3, PSMD4, PSMD6, PSMD8, PSME2, PSME3, PSPC1, PTCD1, PTGES2, PTMA, PTPN1, PTPN11, PUF60, PUS1, PYGB, PYGL, QNG1, QSOX2, RAB10, RAB11B, RAB11FIP1, RAB13, RAB14, RAB18, RAB1A, RAB21, RAB35, RAB3GAP1, RAB3GAP2, RAB4A, RAB5B, RAB5C, RAB6A, RAB6B, RAB7A, RAB9A, RABEP1, RABL6, RAC2, RACK1, RAD23B, RAD50, RANBP2, RANBP3, RANGAP1, RAP2B, RARS1, RBBP4, RBBP7, RBM10, RBM12, RBM14, RBM17, RBM3, RBM39, RBMX, RCC2, RCN1, RCN2, RDH14, RFC2, RFC3, RFC4, RFC5, RHOA, RHOC, RHOG, RIOK1, RIOX1, RMDN3, RNF213, RNF40, RNH1, RNPEP, RO60, ROCK1, ROCK2, RPA1, RPL10, RPL13, RPL13A, RPL14, RPL15, RPL18, RPL18A, RPL19, RPL22, RPL23, RPL26, RPL27A, RPL3, RPL30, RPL31, RPL35A, RPL36, RPL36AL, RPL4, RPL5, RPL6, RPL7, RPL8, RPL9, RPN1, RPN2, RPS13, RPS14, RPS16, RPS18, RPS19, RPS2, RPS21, RPS25, RPS26, RPS27A, RPS28, RPS3, RPS3A, RPS4X, RPS5, RPS6, RPS7, RPS8, RPS9, RPSA, RRAGA, RRAS2, RRBP1, RRM1, RRM2, RRP1, RTCB, RUVBL1, RUVBL2, SAFB, SAFB2, SAMHD1, SAR1A, SAR1B, SARS2, SART3, SATB2, SBDS, SBF1, SCAMP3, SCFD1, SCRN1, SCYL2, SDF2, SDF2L1, SDF4, SDHA, SDHB, SEC11A, SEC22B, SEC23A, SEC23B, SEC23IP, SEC24C, SEC61A1, SEC63, SEL1L, SELENOF, SERBP1, SERPINB12, SERPINB6, SERPINH1, SET, SF3A2, SF3B1, SF3B2, SF3B3, SF3B6, SFN, SFPQ, SFXN1, SH3GL1, SH3GLB1, SHMT2, SHTN1, SIGMAR1, SIRT1, SKIC8, SKP1, SLAIN2, SLC1A5, SLC25A1, SLC25A11, SLC25A13, SLC25A20, SLC25A4, SLC25A5, SLC27A4, SLC30A7, SLC35B2, SLC4A1AP, SLFN11, SLK, SMARCA4, SMARCA5, SMARCC1, SMARCC2, SMC1A, SMC2, SMC3, SMC4, SMN1, SND1, SNRNP200, SNRNP40, SNRNP70, SNRPA1, SORD, SPAG9, SPTAN1, SPTBN1, SPTBN2, SPTLC1, SPTLC2, SRC, SRM, SRP68, SRP72, SRP9, SRPK1, SRRT, SRSF1, SRSF2, SRSF3, SRSF5, SRSF6, SSB, SSR4, SSRP1, SSU72, STAT1, STAT3, STIP1, STK24, STK38, STK38L, STMN1, STOM, STOML2, STRAP, STRN, STT3A, STT3B, STUB1, STXBP2, SUB1, SUCLG2, SULT1A3, SUMF2, SUPT16H, SUPT5H, SURF6, SYNCRIP, SYNGR2, TAB1, TACC3, TAGLN2, TARDBP, TARS1, TARS2, TBC1D15, TBCA, TBCB, TBL2, TCERG1, TCP1, TECR, TES, TFAM, TFG, TFRC, TG, TGM1, TGM3, THBS1, THEM6, THOC6, THOP1, THRAP3, TIMM44, TIMM50, TJP2, TKFC, TKT, TLN1, TMED9, TMOD3, TMPO, TMX1, TMX2, TNPO1, TOMM40, TOMM70, TOR1A, TOR1B, TPI1, TPM1, TPM3, TPM4, TRAP1, TRAPPC3, TRIM21, TRIM25, TRIM28, TRIP11, TRIP13, TRMT1, TRMT112, TRMT1L, TSFM, TSLIG3B, TSN, TSNAX, TSR1, TTC1, TTC27, TTC4, TTK, TTLL12, TUBA1B, TUBA1C, TUBA4A, TUBB, TUBB2A, TUBB3, TUBB4A, TUBB4B, TUBB6, TUBG1, TUBGCP2, TUFM, TWF1, TXLNA, TXLNG, TXN, TXNDC5, TYMS, TYSND1, U2AF1, UBA1, UBA2, UBA3, UBA6, UBE2M, UBE2O, UBE2Q1, UBE2R2, UBE4B, UBR4, UBXN1, UCK2, UFL1, UGDH, UGGT1, UGGT2, UHRF1, UMPS, UNC45A, UPF1, UQCRC1, UQCRC2, UQCRFS1, URGCP, USO1, USP11, USP14, USP15, USP5, USP9X, VARS1, VBP1, VCL, VCP, VDAC1, VDAC2, VIM, VPS26A, VPS26B, VPS35, VPS51, WARS1, WASF2, WDR1, WDR18, WDR26, WDR77, XPO1, XPO5, XPO7, XPOT, XRCC5, XRCC6, YARS1, YARS2, YBX1, YBX3, YPEL5, YTHDC2, YWHAB, YWHAE, YWHAG, YWHAH, YWHAQ, YWHAZ, ZC3H15, ZC3HAV1, ZNF598, ZNF622, ZRANB2, ZW10

Column: mmc4.xlsx-9-G2341R_-_Summary-Unnamed_21
Caption: Supplemental Table S3
Genes (526): ACACA, ACBD3, ACLY, ACTB, ACTN1, ACTN4, ACTR1A, ACTR2, ACTR3, AHSG, ALB, ALDOA, ANKFY1, ANKLE2, ANXA1, ANXA11, ANXA2, ANXA3, ANXA6, AP1B1, AP1M1, AP3B1, APEX1, APRT, ARCN1, ARG1, ARHGEF2, ARIH1, ARL3, ARPC3, ASAH1, ASPH, ATP6V1A, ATP6V1B2, ATP6V1E1, ATXN2L, AUP1, BAG2, BCAP31, BSG, CALD1, CALM1, CALR, CALU, CAND1, CANX, CAP1, CAP2, CAPN2, CAPRIN1, CAPZA1, CAPZB, CAT, CBX3, CCT2, CCT3, CCT4, CCT5, CCT6A, CCT7, CCT8, CDC42BPB, CDK1, CDK2, CHID1, CKAP4, CKAP5, CLASP2, CLTA, CLTC, CLU, CLUH, CNOT1, COCH, COLGALT1, COPA, COPB1, COPB2, COPE, COPG1, COPG2, CORO1C, CPNE1, CPNE3, CROCC, CRTAP, CTSD, CTSZ, CTTN, CUL1, CUL4B, CUL5, CYB5R3, CYFIP1, DBN1, DBNL, DCAF7, DCTN1, DCTN2, DCXR, DDB1, DDOST, DDX1, DDX17, DDX19B, DDX3X, DDX6, DENR, DERA, DHCR7, DHRS7B, DHX9, DLGAP5, DNAJA1, DNAJB11, DNAJB12, DNAJC10, DNAJC3, DNM1L, DNM2, DPYSL2, DRG1, DSP, DYNC1H1, DYNC1I2, ECM1, EDC4, EDEM3, EEA1, EEF1A1, EEF2, EEF2K, EFTUD2, EIF2S1, EIF4B, EIF4G1, EIF4H, EMD, EML4, EPB41L3, EPPK1, ERO1B, ERP29, ERP44, ESYT1, EXOC8, EZR, FABP5, FAF2, FBXO22, FKBP10, FKBP8, FLG2, FLII, FLNA, FLNB, FLOT1, FLOT2, FOXRED2, FSCN1, FUCA2, FXR2, GANAB, GAPDH, GBF1, GDI2, GEMIN5, GGH, GIGYF2, GLA, GLMN, GNA11, GNAI3, GOLGA2, GOPC, GPI, GSN, GSTP1, GUSB, HAUS6, HEXA, HEXB, HLA-A, HLA-C, HNRNPA2B1, HNRNPC, HRNR, HSP90AA1, HSP90AB1, HSP90B1, HSPA14, HSPA1A, HSPA5, HSPA8, HSPD1, HSPH1, HUWE1, HYOU1, IDH1, IGF2BP1, IMPDH1, IMPDH2, IQGAP1, ITPR3, JUP, KATNA1, KIF11, KIF2A, KIF2C, KIF4A, KIF5B, KNTC1, KPNB1, KRT1, KRT13, KRT14, KRT16, KRT17, KRT18, KRT23, KRT31, KRT33B, KRT35, KRT36, KRT5, KRT6A, KRT77, KRT80, KRT83, KTN1, LAMB1, LAMB3, LAMC1, LARP4B, LARS1, LBR, LCP1, LGALS3BP, LLGL1, LMAN1, LNPEP, LPCAT1, LRPPRC, LRRFIP1, LSG1, LSM14A, LYZ, MACF1, MAGED2, MAGT1, MAP1B, MAP4, MAP7, MAPK3, MCM2, MDN1, MESD, MIA3, MLEC, MMS19, MOGS, MSN, MTA1, MTOR, MYH10, MYH9, MYO1B, MYO5A, MYO5B, MYO6, NAA10, NAA15, NAA16, NCLN, NEU1, NHLRC2, NOMO2, NSF, NSFL1C, OLA1, OS9, OSBPL11, OSBPL1A, OSBPL8, P3H1, P3H3, P4HA1, P4HA2, P4HB, PA2G4, PABPC1, PABPC4, PDCD6IP, PDIA3, PDIA4, PDIA6, PFKL, PGRMC1, PHB1, PHB2, PIP4K2C, PKM, PKN2, PKP1, PLOD1, PLOD3, PLS3, PNP, POF1B, POGLUT2, POLD1, PPIA, PPIB, PPP2R1A, PRDX3, PRDX4, PRDX6, PRKCD, PRKCSH, PRPF31, PSMA1, PSMA2, PSMA4, PSMA5, PSMA6, PSMB1, PSMB5, PSMB7, PSMC1, PSMC2, PSMC3, PSMC4, PSMC5, PSMC6, PSMD1, PSMD11, PSMD12, PSMD13, PSMD14, PSMD2, PSMD3, PSMD6, PTGES2, PTPN1, PTPN11, PUF60, PYGB, PYGL, QSOX2, RAB10, RAB11B, RAB13, RAB14, RAB18, RAB1A, RAB21, RAB35, RAB3GAP1, RAB4A, RAB5B, RAB5C, RAB6A, RAB7A, RAB9A, RABEP1, RAC2, RANBP2, RANBP3, RANGAP1, RAP2B, RBM3, RBM39, RCN1, RCN2, RDH14, RFC4, RHOG, ROCK1, RPL10, RPL13, RPL13A, RPL14, RPL15, RPL18, RPL18A, RPL19, RPL22, RPL23, RPL26, RPL27A, RPL3, RPL30, RPL31, RPL35A, RPL36, RPL36AL, RPL4, RPL5, RPL6, RPL7, RPL8, RPL9, RPN1, RPN2, RPS13, RPS18, RPS19, RPS21, RPS25, RPS26, RPS27A, RPS28, RPS3, RPS3A, RPS4X, RPS5, RPS7, RPS9, RRAGA, RRBP1, SAR1A, SAR1B, SART3, SCFD1, SDF2, SDF2L1, SDF4, SEC11A, SEC22B, SEC23A, SEC23IP, SEC24C, SEC61A1, SEL1L, SERPINB12, SERPINH1, SFN, SH3GLB1, SHMT2, SKP1, SLAIN2, SLC35B2, SLFN11, SMN1, SPAG9, SPTAN1, SPTBN1, SPTLC1, SRC, SRP68, SRP72, SRP9, STK38L, STOM, STOML2, STT3A, STT3B, STXBP2, SUMF2, SURF6, TACC3, TARS1, TARS2, TBCA, TBCB, TBL2, TCP1, TECR, TFAM, TFG, TFRC, TGM1, THBS1, TMED9, TMOD3, TMX1, TOR1A, TOR1B, TPM1, TPM3, TPM4, TRAP1, TRIM21, TRIP11, TTK, TUBA1B, TUBA1C, TUBA4A, TUBB, TUBB2A, TUBB3, TUBB4A, TUBB4B, TUBB6, TUBG1, TUBGCP2, TWF1, TXNDC5, U2AF1, UBA1, UGGT1, UGGT2, USO1, USP5, VBP1, VCL, VCP, VIM, VPS26A, VPS26B, VPS35, VPS51, WASF2, WDR1, WDR18, XRCC5, XRCC6, YBX1, YWHAB, YWHAE, YWHAG, YWHAH, YWHAQ, YWHAZ, ZC3H15, ZNF622
